Paper: PMC5553281
Source: Rummagene, which extracts columns of genes from supplementary tables. Genes are given as human symbols even where the study used another organism, and not in the table's order.

Column: NIHMS813407-supplement-1.xlsx-Supplemental_Table_2-Supplementary_Table_1_Recurrently_Mutated_Genes_in_Melanoma_as_Identified_by_InVex
Caption: was performed to determine association with overall survival after anti-CTLA4 therapy (see Online Methods; **Supplementary Table 1**)  Supplementary Table 1Recurrently mutated genes in melanoma as identified by InVex analysis performed by TCGA
Genes (19): ARID2, BRAF, CASP8, CDKN2A, CTNNB1, DDX3X, HRAS, IDH1, IRF7, MAP2K1, NF1, NRAS, PCDHGA1, PPP6C, PTEN, PTPN11, RAC1, SERPINB3, TP53
